Paper: PMC10945439
Gene lists read by software from the paper's tables and supplementary files (Rummagene). Names were converted to human gene symbols, whatever the organism studied; row order is not kept.

Column: elife-87592-supp1.xlsx-S1a-Unnamed_2
Genes (49): ABRA, ACOT11, ACSS1, ADHFE1, AKR1C1, AKR1C3, ANO6, APOC1, APOC2, APOC3, APOO, ATP2A2, C8A, CD5L, CFB, CMA1, COX7A2, CYB5R1, DCLK1, ECI1, HLA-B, KLHL40, LDHB, LMOD1, LMOD2, MECR, MGST1, MYH7, MYL2, MYL3, MYOZ2, NRAP, NUCB2, OXCT1, PCYT2, PLIN1, PLVAP, POLR2M, PPP1R27, RNASEL, RYR3, SAP18, SERPINB6, TNNI1, TNNT1, TPM3, UQCC6, XIRP1, XIRP2

Column: elife-87592-supp1.xlsx-S1c-Unnamed_1
Genes (12): ACOT11, CYB5R1, LDHB, LMOD1, LMOD2, MYL3, MYOZ2, OXCT1, PCYT2, RYR3, TNNT1, XIRP1

Column: elife-87592-supp1.xlsx-S1d-Unnamed_1
Genes (40): ABRA, AHNAK, ALPK3, ATP2A2, C10orf71, CA3, CAP2, CYB5R1, DBNL, DPYSL3, EHBP1, EPHX1, FLNC, GYS1, JPH2, KANK3, LRPAP1, MAPK14, MYH7, MYL2, MYL3, MYO18B, MYOZ2, NEB, NRAP, OBSCN, PALLD, PDHA1, PECAM1, PLIN1, PPP1R3C, RBM20, RPS3, SLC25A4, SORBS1, STYXL2, TACC2, TTN, XIRP1, XIRP2

Column: elife-87592-supp1.xlsx-S1e-Unnamed_2
Genes (18): AAGAB, ANXA13, ATP8A1, EBNA1BP2, ECHDC2, ELAPOR2, HBZ, HLA-B, LCN1, LMOD1, LSM2, NADK2, PUS1, RFTN2, SCIN, SQSTM1, SRM, TOP1

Column: elife-87592-supp1.xlsx-S1f-Unnamed_1
Genes (33): ADCY5, ANK1, ARHGAP31, CEP170B, CLASP2, ENSA, EPB42, ERC1, FGA, FLNB, GP1BB, H1-3, HNRNPA1, KBTBD11, MAP4, MAPT, MYO1E, PALLD, PHLDB1, PKP4, PLIN1, PPP1R13B, PPP1R1A, PTTG1IP, RBMXL1, SEPTIN9, SH3D19, SPTA1, STIM1, TNS1, VGLL4, VIM, WNK1

Column: elife-87592-supp1.xlsx-S1g-Unnamed_1
Genes (20): AAGAB, AGAP3, BCR, GALNT15, HAS1, IL17RD, KY, PALM, PDE4DIP, PHACTR2, RBM24, RIN1, SEC31B, SETMAR, SGK1, SORBS2, SOWAHB, STMN3, STOX2, UGT3A1

Column: elife-87592-supp1.xlsx-S1h-Unnamed_2
Genes (368): ACAT2, ACE, ACLY, ACP2, ACSL4, ACTB, ACTN1, ACTN4, ACTR2, ACTR3, ADCY6, ADD1, ADD3, ADNP, AEBP1, AHNAK, AHNAK2, AKAP12, AKAP8, ALDH16A1, ALDH18A1, AMPD2, AMPD3, ANK1, ANKFY1, ANO6, ANXA1, ANXA2, ANXA4, AP2A1, AP3D1, APOBEC2, APOH, APP, AQP1, ARF4, ARF5, ARHGAP1, ARHGAP18, ARHGDIB, ARPC1B, ARPC2, ARPC3, ARPC4, ASAP2, ATG3, ATL3, ATP13A1, ATP1A1, ATP2A3, ATP2B4, ATP6V1A, BCL2L1, BGN, BID, BST1, C2CD2L, C4BPA, C7, C9, CALD1, CAP1, CASP3, CBX5, CCDC6, CCDC8, CD34, CD44, CD47, CD99, CHORDC1, CKAP4, CLEC3B, CLIC1, CLIC4, CLTA, CLTC, CMTM5, CNN3, COL14A1, COL18A1, COL1A1, COL1A2, COL4A1, COL6A1, COL6A2, COL6A3, CORO1C, COTL1, CPA3, CPOX, CPSF7, CRLF3, CSRP1, CYFIP1, DAAM1, DBN1, DBNL, DCLK1, DDX24, DIAPH1, DMTN, DNAJB11, DPYSL2, DYNLL1, EEF1A1, EFEMP1, EFHD2, EHD4, EIF4G3, ELANE, EMILIN1, EMILIN2, EPB41, EPB41L1, EPB42, EPX, ERP44, EWSR1, F13A1, F13B, F2, F5, FAP, FBLN1, FBN1, FBXO7, FCGR3A, FERMT3, FES, FGA, FGB, FGG, FLNA, FLNB, FLOT1, FLOT2, FN1, FNBP1L, FNDC1, GATC, GBP3, GIMAP8, GLG1, GLIPR2, GMDS, GNA13, GNAI2, GNAI3, GNG5, GOLGB1, GOLIM4, GP1BA, GP1BB, GSN, GUSB, GYPA, GYPC, H1-5, H2AC21, H3-4, H4C1, HEBP1, HLA-A, HM13, HNRNPC, HNRNPM, HOMER1, HP1BP3, HPRT1, HSP90B1, HTT, IFI16, IFIT1, IFIT3, IPO9, IQGAP1, IQGAP2, ITGA2, ITGA2B, ITGA6, ITGB3, JAM3, KIF2A, LAMA3, LAMA5, LAMP1, LASP1, LCAT, LCP1, LGALS3, LGALS3BP, LIMA1, LMAN2, LMNB1, LRP1, LRRC59, LSP1, LTBP1, LTBP4, LTF, LYZ, LZIC, MAN1A1, MANBAL, MAP1A, MAP1B, MARCKS, MARCKSL1, MATN2, MED16, MMRN1, MPO, MPP1, MRC2, MRE11, MSN, MSRB2, MVP, MYH8, MYH9, MYL12B, MYL9, MYO1D, MYO1E, MYO6, MYOF, NCBP1, NDUFV3, NECAP2, NES, NHERF1, NID2, NIT2, NUCB2, OGT, OSTF1, PABPC1, PCOLCE, PDIA4, PDIA5, PDS5A, PDS5B, PF4V1, PFKP, PGM2, PICALM, PLEK, PLG, PLXNB2, PML, POSTN, PPBP, PPFIBP1, PPIB, PPP1R18, PRTN3, PSMD5, PSTPIP1, PTBP1, PTGIS, PTMA, PWP1, RAB13, RAB1A, RAB23, RAB27A, RAB27B, RAB5C, RAP1B, RAP2A, RBP1, RCN3, RECQL, RFESD, RFTN1, RHOT2, RNASEL, ROCK1, RP2, RRAD, RSL1D1, RSU1, S100A10, S100A11, S100A13, S100A4, S100A6, S100A8, S100A9, SAMHD1, SART1, SASH1, SCAMP2, SCYL1, SDC2, SEC11C, SEPTIN8, SEPTIN9, SERPINF1, SERPINF2, SERPINH1, SH3BGRL3, SIRPA, SLC12A7, SLC17A5, SLC25A1, SLC25A5, SLC29A1, SLC2A1, SLC35F6, SLC4A1, SMARCA5, SNX9, SPECC1, SPNS1, SPTA1, SPTB, SPTLC1, SQOR, SRI, SRP72, SRPRA, SSR3, STAB1, STOM, STT3A, STX11, STXBP2, SUPT16H, TAGLN2, TBXAS1, TCEAL4, TES, TGFB1, TGFBI, TGM2, THBS1, THBS4, TKT, TLN1, TMBIM1, TNC, TNFAIP2, TPPP3, TRIM28, TRIM58, TTC19, TUBA1A, TUBB1, TXLNA, TXNDC5, TYMP, UBA7, UBE2J1, UBTF, VASP, VAT1, VCAN, VIM, VPS16, VSIG4, VWF, XK, YWHAZ, ZMPSTE24, ZNF648, ZYX

Column: elife-87592-supp1.xlsx-S1j-Unnamed_1
Genes (151): ABI1, ACAP2, ADD1, ADD3, AHNAK, AHNAK2, AKAP12, ANK1, ARHGAP29, ARHGAP30, ARHGAP31, ARHGEF17, ARHGEF2, ASAP1, ATP11C, ATP2A2, BASP1, BIN2, CACHD1, CANX, CARMIL1, CASKIN2, CAVIN2, CCDC167, CENPC, CHAMP1, CNOT12, CSDE1, CTTN, CUTC, DBN1, DES, DMTN, DNAH6, DNM1, DOCK6, DOCK7, DOK1, DPYSL2, EDC4, EHBP1, EIF4B, EPB41, EPB41L1, EPB41L3, EVL, FARP1, FGA, FKBP15, FLNA, FLNC, FN1, FNBP4, GP1BA, GPSM3, GRAMD1A, GYPA, H1-4, HDAC7, HECW2, HNRNPUL2, IFI16, IL16, ITGA5, JCAD, JPT1, LASP1, LBR, LCP1, LEMD2, LIMA1, LMNA, LSP1, MAP1B, MAP3K5, MAP4, MAP7D1, MARCKS, MYBPC2, MYH9, MYO9B, NEB, NES, NHERF1, NIBAN2, NIPBL, NOS1, NRAP, NUP93, NUP98, PAG1, PECAM1, PGM3, PGRMC1, PIEZO1, PLCB3, PLG, PML, POLE4, PTBP1, PTPN12, PTTG1IP, PUM2, RASA3, RASGRP2, RBM15B, RETREG2, RFTN1, RFTN2, RSF1, RTN1, SASH1, SH3GL1, SH3KBP1, SLC12A4, SLC14A1, SLC4A1, SLC9A1, SMIM1, SORT1, SPEG, SPN, SPTA1, SPTB, SPTBN1, SRC, SRRM1, SRRM2, SYNC, SYNPO2L, TBC1D4, TCP11L1, TGOLN2, TLE3, TMBIM1, TMPO, TMX1, TP53BP1, TTN, TTYH3, UBASH3B, USP7, VASP, VIM, VTN, WAC, XRCC6, ZC3H18, ZKSCAN8, ZNF740, ZYX

Column: elife-87592-supp1.xlsx-S1k-Unnamed_2
Genes (60): ARF3, ARHGAP10, ARHGEF10, ARID2, ARPC2, ATL1, BASP1, CCDC25, CCNY, CEP170B, CHID1, CISD3, COL14A1, COL1A1, COL1A2, COMMD4, COMP, CTNNBL1, CTSS, DEF6, DUSP23, EBF2, EVI5, FAP, FBXO4, FCGR3A, FMOD, FTH1, FTL, GAB1, GMPR2, LGMN, LMNB1, LMOD1, METTL3, MINDY1, MSR1, MTMR12, MYL9, MYO1G, NDE1, OLFML1, PDCL, PFKFB4, PLAC9, POLR2H, PPIP5K1, PTGIS, PTK7, RANBP3, RAP2A, RPA3, SIRPA, SRFBP1, TOP1, UQCRQ, URM1, WDFY1, WDR11, WWP1

Column: elife-87592-supp1.xlsx-S1m-Unnamed_1
Genes (46): ADD1, AHNAK, ANK1, ARVCF, C1orf198, CTTN, DOCK9, DSP, EPB42, FGA, FHOD1, FLG, FTH1, FYB1, GP1BB, HECW2, HNRNPA1, LCP1, MAP4, MARCKSL1, MAST3, MYH9, NEXN, PLIN1, PPIG, PRKAR1A, PTPN12, RAB3IL1, RAB7A, RALY, RSF1, SAFB, SLC12A6, SLTM, SON, SPN, SPTA1, SRRM2, TBC1D2B, TLN1, TTR, UBR4, UTRN, VASP, VCAN, WDR11
